Paper: PMC12531251
Source: Rummagene, which extracts columns of genes from supplementary tables. Genes are given as human symbols even where the study used another organism, and not in the table's order.

Column: Table1.docx-0-Targets
Genes (5): NANOS2 CXCL10 IL6 GAPDH IL18
